Paper: PMC9407242
Gene lists read by software from the paper's tables and supplementary files (Rummagene). Names were converted to human gene symbols, whatever the organism studied; row order is not kept.

Column: Data_Sheet_1.docx-0-Gene_symbol
Caption: transcript filtering and normalization, one participant was excluded by outlier detection with multilevel PCA (**Supplementary Figure 1**)  Click here for additional data file
Genes (162): ABLIM1 ABR ACKR1 ACY3 ADA2 ADAR AHSP ALAS2 ANTXR2 API5 ARHGAP30 ATF2 AXIN2 BASP1 BATF2 CA1 CASK CCDC124 CCDC92 CCNT1 CD96 CELF5 CMTM5 CNOT7 CR1L CRELD2 CSGALNACT2 CUL4A CYTH3 DDHD2 DDX39B DHX9 DYSF EFR3A EIF2S3B ENOX1 EPB41 EPB42 ETS1 ETV7 EXT2 EZH1 FAM107B FAM168A FAM76B FBXO30 FBXO7 FLT1 FRMD3 GALNT4 GFM2 GIMAP6 GOLGA8M GRAP2 GRIA4 GYPB HBA1 HBA2 HBD HBG1 HBG2 HBM HBQ1 HDAC7 HDLBP HFE HIPK3 IGFBPL1 IKZF1 IPO8 IQSEC1 JAKMIP1 KLF1 KRT1 KRT26 LAMTOR4 LSP1 MAP3K15 MAP4 MBNL1 MIGA2 MRE11 MS4A1 MTCL1 MTNAP1 MYL4 NCOR1 NEK4 NFATC2 NIBAN3 NR2C1 OSBPL1A PASK PCDHB16 PIK3R1 PLEKHM1 PPIP5K2 PRKACB PTGR3 PTPRC PUM1 PWWP2A RAB29 RAB3IL1 RAB9B RBKS RBL2 RECQL REPIN1 RHOXF2 RNF19A RPAIN RRM2B RTTN SACS SELENBP1 SFI1 SHISA7 SIMC1 SLC14A1 SLC25A36 SLC25A37 SLC25A39 SLC38A2 SLC4A1 SLC6A8 SNAPC3 SNX13 SPATA13 SPDYC SPTBN1 ST6GAL1 ST6GALNAC3 STAG2 TAF1L TAL1 TCF7 TDRD6 THBS3 TIA1 TMCO5A TMEM106B TNFAIP3 TNFAIP8 TNRC6C TNS1 TOP2B TRAPPC5 TRIM10 TRNT1 TUB UBXN11 USP6NL VPS8 VWCE YTHDF3 ZC3H13 ZMYM2 ZNF202 ZNF254 ZNF33A ZNF83
